Paper: PMC10792371
Source: Rummagene, which extracts columns of genes from supplementary tables. Genes are given as human symbols even where the study used another organism, and not in the table's order.

Column: kjco-19-2-45.nxml-Table_2-Unnamed_0
Genes (5): ERBB2 IDH2 KIT KRAS TP53
